Paper: PMC9763236 (part 3 of 3)
Gene lists read by software from the paper's tables and supplementary files (Rummagene). Names were converted to human gene symbols, whatever the organism studied; row order is not kept.

Column: 41525_2022_344_MOESM10_ESM.xlsx-Sheet1-Unnamed_2; 41525_2022_344_MOESM10_ESM.xlsx-Sheet1-Unnamed_3
Caption: and the remaining infants mostly being Southeast or South Asian (Filipino, Indian, Nepalese or Pakistani)2**9**  Dataset S9
Genes (40): MMAB MCEE MTRR GCDH MTR FAH MMADHC MMUT PTS ETFA CYP11B1 ASL BTD CPT2 HSD3B2 SLC25A20 STAR GALT PCCA ACADM SLC25A13 ETFDH ASS1 CYP17A1 HMGCL BCKDHA HLCS ACADVL BCKDHB CYP21A2 SLC22A5 DBT IVD PAH CBS PCCB MMAA ACAT1 ETFB MTHFR

Column: 41525_2022_344_MOESM6_ESM.xlsx-Genes_with_known_P_LP_missense-Dataset_S5_Genes_with_known_P_LP_missense_or_INDEL_variants_in_OMIM
Caption: specific gene, there would be zero Type 4 variant. Consequently, 8887 such variants in 16**5**  Dataset S5
Genes (2030): STRADA CYC1 PPA2 NOS1AP DSC2 ALS2 SGSH SYNJ1 IL7R PADI6 GP6 BRCA2 ARSA HINT1 SNX10 TBCK SLC7A14 ADAMTSL2 TGDS GRIN1 ARHGEF18 HGD FAM20C DIS3L2 WDR35 EFL1 ARSG XRCC4 DSG1 WDR72 WNT1 TFR2 LHFPL5 SLC5A1 APRT GRN CLCF1 IGFALS NDUFAF3 TMEM138 TACO1 LAMB1 HERC2 GCGR PDE10A FAH PIGH ATG7 CLDN19 DNAJC6 DOLK PEX1 TELO2 IDH3B PIGL ZNF408 CEP83 UBR1 EVC2 PEX12 PLCB1 RIC1 ST3GAL5 WASHC4 STIM1 VARS1 LIG4 PARK7 RSPO4 ESPN IL2RA FTO TMPRSS6 HSPG2 CTSD HEPACAM ABCC6 CYP21A2 SLC27A4 AGRN PMP22 ALDH1A3 PDSS2 DUOXA2 MCIDAS POC1B SLC25A26 MYBPC1 GP1BB KIRREL1 PRSS56 EMC1 MLYCD PNP GALC HIKESHI PRICKLE1 DLD RAG1 DNAH1 CFAP418 F5 UNC80 CDCA7 LARP7 AASS SH3PXD2B MCM3AP CPAMD8 CLRN1 NMNAT1 RORC CYP4F22 RELN MFN2 SKIC3 LINS1 MMP21 PCNT HTRA2 PLAA ITGA2B HK1 SLC25A1 GFM2 IQSEC1 MC2R SLC5A5 ISCU USP53 TTC8 BBS10 PI4KA SMG8 SLC5A2 KARS1 ALX3 TYROBP POU1F1 IFT27 GTF2H5 NDST1 ALDH7A1 OCLN SYNE1 ANK1 MMP13 PDE6C DNAJC21 TRMT5 SLC52A2 MIPEP LPAR6 UFC1 CUL7 VAC14 LOXHD1 CHRNG ALPL GAMT ADAMTS10 PTRH2 MASP1 DPYS LTBP4 FOXE1 GTPBP3 VPS13B CHST14 AIRE DHDDS AGPAT2 TUSC3 LDLRAP1 CD36 GLB1 CABP2 LRAT TCN2 TRMU ZNF423 MTHFS MMP2 MYO5A DONSON ADCY5 MFSD2A VHL SERPINC1 DAAM2 POMGNT1 ACO2 SOX18 GCDH SUOX DPM3 DNM1L OTULIN SLC7A7 SLC26A3 ORC1 L2HGDH UQCRFS1 SLC45A2 NEUROG3 ALMS1 ABCA1 CFAP91 GNB3 PGAM2 MYL3 CDH3 TYRP1 CD79B TBX6 CIB2 ALG3 CFAP43 GPT2 PEX6 NUP62 KRT10 PIGV CUBN PC FXN UQCRC2 AMT MGME1 THG1L COL4A3 UNC13D FA2H CPT1A SLC35A1 UFM1 MMACHC INS CHMP1A SLC17A5 TULP1 PRKRA SLC26A4 DNAAF1 PRKN MCM10 NEK1 FLNB FANCD2 FMO3 HLCS CRYBB1 ASNS HNMT GLDC PTF1A SLURP1 DNAJC12 SCYL1 GHSR SCO1 PLXNA1 RNF170 HMGCS2 CRIPT DCLRE1C PLVAP PPARG BIN1 SLC12A3 CEP112 SPEG LRTOMT ERAL1 GPD1 AUH DHTKD1 SZT2 AP5Z1 SLC26A8 FLVCR1 KDM5B FCHO1 EIF2B3 IVD AFG2A GFM1 WNT10B NEK9 ODAD1 KDSR SMN1 EIF2B4 ELAC2 MFRP FITM2 DZIP1L UBE2T SLC12A5 MAN1B1 SLC13A5 IL6R HOXA2 SPINK5 SERAC1 XYLT2 LEMD2 PCCA LIPA FARS2 ABCD4 CBLIF SDHAF1 TCF3 SERPINF1 NHLRC2 ORC4 CFH AP1B1 DYNC2I1 NTRK1 HAAO CYB561 ALDH6A1 RNASEH2A VPS11 ATP6V0A4 GRID2 AKR1C2 TPM3 UVSSA HERC1 MAB21L1 HSD17B4 PRF1 RMND1 VPS53 LFNG AK2 ZMYND10 PLPBP RARB EDEM3 IER3IP1 BANF1 SLC18A3 SLC6A17 POLH MED25 EXOC7 CRADD DNAAF3 LHB TACSTD2 SLC25A20 NPHP4 PPIB CA2 POLG MKKS ERLIN1 PTPN23 DUOX2 RDH5 STAT1 LIPH MADD RIPK4 PSPH KIF1C JUP NRROS HSD3B2 INTS1 TBXT CYP27B1 TRMT1 VDR TPP2 THOC6 SLC7A9 ATP6V1B1 CLCN1 CLDN10 GSX2 MYF5 VAMP1 SLC22A12 PIK3CD BBS5 COL25A1 NUP93 STX11 CISD2 ETFB COG6 MATN3 DAG1 SLC6A3 IGF1R ITGA3 KRT25 KERA MGAT2 EDAR MRPS22 SCO2 TCAP NADSYN1 SGCA RASGRP1 SCN5A TBC1D24 RALGAPA1 BRCA1 SLC35A3 IFT80 PEX13 POMT2 TECR NR0B2 SLC19A3 CRLF1 ISCA1 HMX1 PNPLA2 CD27 ALX4 ST14 ACTL6B TRAPPC2L ABCG8 MLH1 NTNG2 ST3GAL3 ESCO2 GNPTG EXOSC2 ANGPTL3 AP4S1 BHLHA9 CLN8 TPI1 TBX19 FBXO7 SGO1 EGR2 IL21R ABAT SELENBP1 TK2 CYP11B1 SLC39A8 HESX1 LTBP2 RBBP8 CEP120 CD19 TOR1A PITRM1 SVIL LAMB3 FUT8 POMGNT2 PEX2 ZP1 SPG11 SPARC RAB27A RPIA BEST1 BLTP1 KCNJ13 SERPINA1 PNPT1 NR2E3 POLR1D UQCRB NDUFS6 FMN2 VPS13D ELP1 PHKG2 CSF3R TNFRSF11B FRAS1 KCNJ16 TUBGCP6 TP53RK IFT122 CTU2 SLC4A1 PTS PGAP3 WRN MYMK SLC19A2 SLC1A1 AGT ABCB4 OSGEP DNAH11 GALT CACNA2D2 MTRFR MECR CBS AVIL STAC3 UNC45B PROM1 CASQ2 MED17 MSTO1 MYH11 HADHB SLC3A1 KIF1A COLEC10 CPA6 MME TBXAS1 ACADS ARMC2 BRF1 MTR FSHR PITX3 NDUFA10 WDR73 TDRD7 F13B FANCC HSF2BP GCH1 COPB1 DBH CARS1 SULT2B1 ALG9 NDUFA2 TRIT1 CHRNA1 EIF2B5 CDH23 CYP24A1 ACP4 OCA2 DCHS1 COL17A1 VMA22 BCKDHA TASP1 TRIM37 IMPG2 PLA2G7 SRD5A3 GALK1 C3 TAF13 VPS33B NEFL ALDOA RECQL4 SLC16A1 C19orf12 BSND HPSE2 COL6A1 PLA2G4A GLRX5 NEMF RTN4IP1 UBA5 NSUN2 TMEM70 B2M IGHMBP2 HELLS MOCS1 CHKB ANTXR1 HOXB1 GLS GSR DGUOK DOCK2 ACTA1 SDHA EIF2AK4 NDUFV2 ABCC9 NDUFS3 SPINK1 ADAMTS18 SBF2 PLCE1 SLC34A3 CYP17A1 INVS GDF6 BPGM OTOA ZNF142 CSF1R DLL3 SDHD CYP2U1 DNM2 PHYH TTC5 AGBL5 EIF2B2 TNXB CD40 DDX59 DOCK8 PERP APTX RPL3L TIMM50 CIITA JPH2 CACNA1D UROD CAD PIGS TMEM67 PLEKHG2 IBA57 ABCB11 NAXE SMO MYL1 TMIE LAMC3 SLC25A38 MESP2 PIGC POPDC3 SQSTM1 RSPRY1 RSPO2 SEC23B POPDC1 RAB18 PRLR KATNB1 SLC24A4 KITLG GP9 GBA2 DLAT PAX7 PNPLA6 ACAD8 ZFYVE26 NALCN MYD88 PIGO GDF5 TRAIP ALG11 ASS1 IL12RB1 CAPN3 STAT2 PLEC TTC12 KCNE1 NKX6-2 VPS41 JAM3 RAB3GAP1 MRPS34 SARS2 FDX2 EXT2 SBDS NPHP1 RARS2 MYH7 RCBTB1 NDUFA9 GLDN DPAGT1 TPRKB PLEKHG5 CFI CLPP AGL CSTB COQ9 DOCK7 DDOST DNAJC19 HPCA RFXANK GNAT1 SEMA4A SIX6 RPE65 AARS2 MYO3A TSFM POLR3K TOE1 MPC1 SLC12A2 ACADM KATNIP TALDO1 ADAMTSL4 MAN2B1 P2RY12 AP3B1 PIGU ADAT3 TRMT10A PSMB8 BMPER MCOLN1 TECRL TRMT10C COX6A2 PROC LBR PSAT1 PRMT7 AHI1 GIPC3 COL4A4 WASHC5 POLE CEP290 FREM1 PLG ALDH5A1 TRAPPC11 MSH5 DSG2 EDARADD PRDM12 BCAS3 NUP88 SPG7 CSF2RB CYBC1 PATL2 LACC1 DYNC1I2 CHRM3 GJB6 TRAPPC9 OPTN TCIRG1 PIEZO1 FECH FREM2 COQ2 PAH FOXE3 CD55 LRP5 ADSS1 CPT2 KRT18 LCT SH3TC2 ADA2 GRIK2 DNAI2 ITGB4 MAP3K20 MAK EMG1 MTFMT TSHR MCCC2 CILK1 MMP20 NDUFS7 GORAB GOSR2 LRP4 SNIP1 REC114 TGM5 HPGD MYBPC3 ACTL9 SLC25A42 ATP6V1A HOGA1 PLCD1 CERS1 LARGE1 UMPS PDXK PINK1 DMGDH HPS6 ARMC9 SOST TRIOBP F7 ABHD12 TBCD ISCA2 F13A1 ASAH1 RAB23 PSAP CHST3 ADAR CYP11B2 SLC6A6 FKBP10 PRORP ATM DNAAF11 ERCC4 COLEC11 CLCN3 MOGS VMA12 KIAA1549 EPM2A AMPD2 IMPG1 SLC35C1 ARHGDIA PMM2 RSPH1 PAX3 LHX3 ADGRG1 LIPT1 ECHS1 CPS1 FARSB GM2A TET2 MDH2 SLC25A22 PRUNE1 SPRTN UNC45A EXOC2 C1QC CREB3L1 TEX14 MYO7A ZNF469 CEP78 OGDHL TOP3A GAA NCF4 TSPEAR STRA6 SLC5A6 VARS2 EMP2 PYGM REN IARS2 CEP41 SPR TUFM CFTR NUP133 CFAP410 TRHR PPIL1 POMT1 IFT81 TWIST2 AICDA SPTBN4 EARS2 FERRY3 ADARB1 DPYD RINT1 ETFDH MYORG VIPAS39 AK1 ANKLE2 PEPD ADSL CTNS IL17RA PRKCD RP1L1 PLCB4 CLDN16 CCBE1 NARS1 ANK3 OXCT1 LHCGR FLVCR2 CRYAA STUB1 COX6B1 CLN3 MAPKBP1 PIGT SLC25A46 BAAT CANT1 TPK1 EDN3 ENTPD1 MYL2 WDR81 MVK CCDC88C PADI3 DGKE CYBA SLC35D1 DOCK6 ERLIN2 NBAS PEX5 SLC4A4 ELOVL1 SLC24A1 TAC3 VPS13A CFAP53 FGD4 HSD17B3 UROS MPV17 REEP6 SERPINH1 PGM1 LIFR CC2D2A GPIHBP1 MMAB SUMF1 AGA TGM1 CLCN7 DARS1 AURKC GJB2 CFL2 PIGN RIPK1 AGXT LAMC2 CCDC40 NDUFS1 PUS1 LGI4 FGF5 TNFRSF11A DNAH17 BTD ITGA8 SLC2A9 SLC25A19 TMEM126B SUCLG1 ETHE1 FLAD1 CERS3 EIF2AK2 PISD MCPH1 B3GAT3 FOXI1 C1QB LARS2 GLYCTK PCCB ARPC1B AGTPBP1 FBXL4 ALB CDAN1 MYO6 CP KRT5 LRMDA XPA MICU1 BOLA3 COA7 AKR1D1 OTOG SFTPB VPS35L ADA NCF1 MTMR2 IDUA AARS1 APOB VRK1 PUS7 ODAD2 ATR IL11RA ANO5 LPL SLC33A1 ACE MMADHC IFT74 CDSN ATP1A2 CNGA3 PHGDH GYG1 SYT2 TUBB8 ROR2 IFT54 IFT172 COQ8B ASL DDR2 PLCZ1 MYH3 TMEM218 CNPY3 INPP5K COL7A1 UNG INSR NEK8 PIGB CLN5 EIF2AK3 CHAT AIMP2 POC1A NPC1 GPR68 ANKS6 SDHB MC4R CFAP300 CCN6 TH TRPV6 LAMA3 NAGLU SLCO2A1 ORC6 MAB21L2 FSHB SLC9A1 MYO5B GUCY2C TKT SORD SUFU MERTK TF SCN4A SLC34A2 COLQ SHMT2 NDUFA6 PLD1 TMEM165 ARL13B CLP1 GDF1 IFIH1 SBF1 AFP GH1 SLC39A4 EXTL3 GINS1 ACAN COX4I1 EPG5 IHH ATP6V1E1 STAR DYNC2H1 LONP1 DSE MRPL44 PMPCB PRODH PEX26 CARD9 SCN9A UQCRQ TAF2 NANS ASPH EIF4A3 HYCC1 SASS6 ADAMTS13 PDSS1 IL2RB HSPD1 GJA1 NCF2 USB1 TYR COG4 COX10 ZP2 ECM1 TBX4 NDUFA8 FANCG PPP2R3C AHCY ESRRB BBS7 MEGF10 SGPL1 CNNM2 GNPAT DPH1 GALNT2 ADGRV1 HARS2 PRIM1 SLC39A14 ADPRS COL13A1 VPS37A CLMP ABCG5 DDC ERCC5 GEMIN5 COL1A2 IFT140 ERCC1 OPLAH HACE1 SOD1 DNAJB2 SLC2A10 NGLY1 ADAM9 SCARF2 LZTFL1 TTLL5 CA5A PTPRQ YARS1 CYP7B1 MED27 SPTBN2 CFAP44 SPINT2 COL11A1 POLR3B CRB2 MKS1 RXYLT1 POP1 DDX11 LIM2 MSMO1 DHX37 HKDC1 PYCR1 BCS1L USH2A SCARB2 RAD51C HYDIN SLC26A2 SC5D CLCNKB DSP LEP ARV1 GPI MYO1E NEB MED23 KLKB1 AMH RPGRIP1 GBA1 MALT1 WEE2 BCHE COL18A1 C1QA MTRR TWNK TTC21B FKBP14 ITGB2 RBP4 SAMHD1 GRHL2 GAN AFG2B WBP2 DCPS FANCE CYB5R3 WNT7A TSEN2 ANO10 MRPS2 PLOD1 NPC2 NEK10 CDC45 PFKM G6PC1 SLC1A4 SLC13A3 GPHN PNPO ERCC8 ICOS ARG1 DHX38 LRIT3 MSRB3 STN1 TANGO2 NUP107 SGCG MPLKIP NDUFS8 ACADVL KCNJ10 OTUD6B PTH1R CD79A RAD50 COQ6 WRAP53 TMEM132E FKTN PANK2 SERPINF2 FOXN1 PDHX KLHL7 CTC1 PIEZO2 NECTIN4 PHOX2A DNAJC30 DHCR7 SGCD ATP8B1 DSG4 CPAP NGF SLC25A4 TNFSF11 GHRHR C5 TARS1 SECISBP2 NDUFS2 SCN1B PEX3 PRX PEX10 PMS2 HADH CD59 EPCAM NCAPG2 RYR1 NPR2 TRIM32 SGCB ZNF526 BTG4 LMNA TTC19 SLC12A1 CRB1 FOLR1 WARS2 WWOX PUS3 SERPING1 CTSF AMN F12 NNT IARS1 LINGO1 H6PD PNKP NHP2 TTI2 BBS12 TPO PIBF1 TNR RTEL1 SLC38A8 TMEM231 HIBCH CEACAM16 ABHD5 EVC TMEM107 WFS1 MANBA GALNT3 NDUFAF6 GNB5 MTO1 AEBP1 AFG3L2 ADAM22 WDR62 ZFP57 IL17RD LZTR1 MTHFR YIPF5 ADGRG6 TRIP4 EYS ZBTB11 TIMMDC1 TRIP11 MPL SLC25A15 CD8A LYSET PIGK DARS2 PIGY FLI1 GRXCR1 CLPB RARS1 RAG2 ACOX1 WDR4 IL6ST SRD5A2 PYGL SLC6A5 MOCOS NCKAP1L ABCA12 ABCC2 HJV TTN PXDN GYS2 COG5 GNRHR GALE ALAD PARN SLC29A3 LCAT KCNJ1 NDUFS4 ACAT1 TTC7A CASR NPHP3 SCNN1A POR CYP4V2 SMPD1 UBE3B KNL1 CERKL SQOR TONSL CDT1 BRAT1 CORO1A SLC45A1 GAD1 TCTN3 TRNT1 IL10RA PDHA2 CTSC CDHR1 NSUN3 IKBKB ERBB3 ALOX12B TRIM2 TRPM1 FTL TG SCUBE3 VWF FGB DENND5A GNMT RFX6 HSD11B2 ANTXR2 LSS MINPP1 MOCS2 ATIC TENT5A JAM2 ILDR1 CLCC1 RNASEH2B BBS9 VKORC1 DYNC2I2 HTRA1 CRYAB RDH12 CLDN14 AGPS ENAM TERT GCNT2 GCK HFE TARS2 LRIG2 COASY DDHD2 KIF14 SPATA7 ALOXE3 DNMT3B PRRX1 ALG6 UGT1A1 SLC11A2 LDLR GTF2E2 ACY1 IFNGR1 INPPL1 GMPPB LRPPRC TIA1 PAPSS2 RAPSN DEAF1 C12orf57 ADCY6 NAGA MYSM1 TTC21A ATOH7 SLC52A3 ALG14 B9D1 HPS5 MPI GBE1 DHCR24 FBLN5 BBS1 CTSK PDHB DPM1 IL36RN RNASEH1 EOGT DDB2 IFT56 OPA1 LIPT2 QARS1 SLC9A3 LRSAM1 DDHD1 ETFA S1PR2 DZIP1 FAT4 SP7 TLE6 GUSB GNE SDR9C7 PYCR2 PEX7 KRT14 VLDLR DIAPH1 MEFV F2 PGAP2 PJVK WDR19 PDX1 ERCC6 WNT10A HES7 OBSL1 TYMP CPLANE1 TENM3 NT5E MSH2 LRBA RAB3GAP2 GLIS3 ABCC8 CAPN15 SLC22A5 SNX14 GLRA1 EDNRB EPRS1 SLC25A13 COA6 CEBPE DYM ACP5 CYB5A TBCE NRL DHH COL11A2 PPT1 PPCS SMOC1 MMAA RTTN PRDM5 CHSY1 ZNF335 DRAM2 FGG P4HTM PTH TREX1 SLC7A6OS GP1BA PEX16 FASTKD2 MYLK PNPLA1 CSGALNACT1 IGF1 DNAH8 DPM2 SLC6A9 SLC2A1 PKHD1 GLRB MFSD8 HMGCL TPP1 NUP85 SURF1 DNAI1 JAK3 PAX1 NDUFC2 SPTA1 ITK STRC PYROXD1 RNASET2 PSMB10 EXOSC8 HSPA9 TJP2 NHLRC1 F11 GRM7 FUCA1 NBEAL2 YIF1B COL6A2 KRT1 KREMEN1 CTSA LEPR PLA2G6 POLR3A RHO B9D2 NEU1 CRYBB3 GATC NDUFV1 SUN5 COX20 MMUT SLC24A5 AGTR1 CTH KANK2 CNGB1 MAT1A TSHB NDUFB3 AMHR2 B3GALNT2 C1QBP ATF6 MCCC1 PGM3 POMK HPDL ARL6 TMC1 GCLC FANCA GATA5 PDZD7 KYNU OAT SEPSECS GFER NLRP7 MPZ COLGALT1 SEC24D KDELR2 FOXRED1 MARS2 SLC39A13 LRRC56 AIPL1 MYO15A FCSK GLE1 SCAPER FIG4 USH1C FANCI CNGB3 DST GDAP1 NBN ASPM EXOSC3 COL3A1 SI NFS1 FAR1 DHODH ALDOB OTOF FGFR3 MUTYH NDUFAF8 B4GALT7 KRT83 PCDH15 TAT TECTA NDUFAF1 TSEN15 FEZF1 APOC2 RAX ECEL1 KCTD7 DYNC2LI1 LYST VPS13C WLS BPNT2 ITPA JAGN1 BBS2 CEP152 TRIP13 PIGF GUCY1A1 TMPRSS3 MPDZ EIF2B1 SIL1 NDUFAF5 ERCC2 CDK10 HR ROBO3 NIPAL4 LAMB2 ATAD3A FKRP ALDH18A1 ALDH3A2 SLC34A1 GCM2 NTHL1 IRX5 AP4M1 FADD FERMT1 RNASEH2C SLC2A2 CHST6 REEP1 DNAJB13 FBXL3 ALG12 RELT DCC STT3A ATP7B SLC37A4 PROP1 SUCLA2 HPS1 AMACR ALG8 HGSNAT RPGRIP1L PCBD1 KCNJ11 PIGW KLHL40 HADHA MUSK LCA5 DNAH5 TMTC3 COX15 LYRM7 SLC4A11 TCTN2 ATP5F1D DNAAF5 TRDN SLC10A7 PDE6B TNFRSF13B GRIP1 ELOVL4 SAR1B GRAP SKIC2 TAPT1 IRF8 RRM2B MEGF8 FDXR MSH6 TET3 DYSF ATP2A1 AAAS NPHS1 GRHPR QRSL1 XYLT1 GFI1B HTT TSEN54 ITGB6 IFNGR2 FOXL2 NDUFAF4 PIP5K1C RLBP1 CWF19L1 HAMP SAG CPOX CHRND DBT SLC6A19 VPS45 XRCC2 BCKDHB DMXL2 APC2 BMP1 VPS51 ARL3 OPA3 TACR3 MTHFD1 POLR1C COQ4 ENPP1 KCNV2 SLC25A12 ATP13A2 CCNO GNPTAB MITF PCYT2 COQ8A EDN1 CLCN2 GPSM2 FH BBS4 ADK TKFC UFSP2 FGA ALG1 NUBPL MAG HEXA IDH3A NSMCE3 KIAA0586 KIF7 ERCC3 STIL PPP1R15B CRPPA CEP164 BFSP1 D2HGDH PCYT1A EML1 INPP5E NAXD PPIP5K2 NOP10 VPS33A ZNHIT3 XPNPEP3 DCT TREM2 DNAH2 LDHD CYP27A1 TGFB1 IFT43 STAT5B RNF216 AQP2 PAM16 CRBN DOK7 LAMA1 P3H2 MSH4 SCNN1B RFT1 SEC23A TAF6 GGCX RP1 G6PC3 ADD3 ITPR1 NDUFB8 UGDH SLC5A7 PRPH2 HPS3 ELP2 MRPL3 YARS2 B4GALNT1 GPR179 TUBGCP4 COL27A1 B3GLCT RDX GMPPA HYLS1 FTCD HPD TRPM6 KLHL41 CA8 PLOD3 KCNMA1 CDK5RAP2 ZAP70 CAPN1 EIF3F RNPC3 TMEM216 ABCA3 GLUL FBP1 CA12 QDPR NPHS2 MLC1 DHFR FZD6 SMARCAL1 PROS1 PMPCA CYP1B1 XDH ESR1 MLPH DEGS1 CARD11 NT5C3A DCDC2 MARS1 APOA1 HARS1 MRE11 SETX TMX2 SLC30A10 HPS4 SPG21 MPO ADAMTS3 ARSB STAMBP FGF3 ASPA HS2ST1 GSS GEMIN4 USH1G MYO9A STAG3 GOT2 NARS2 DNAAF4 MYL11 RAB33B CDIN1 CIT NFASC ACAD9 FGF23 DPY19L2 LIPC ALDH4A1 SACS HEXB CHRNE PTPN14 ZBTB24 CSPP1 GALNS TTPA GUCY2D HFM1 IYD F10 CDC14A HHAT DNAL1 MPDU1 PRKDC BLM ALG2 EFEMP2 LMOD3 APOE UCHL1 SFRP4 FYCO1 GPAA1 SMPD4 C2CD3 PDE2A KCNQ1 MAPT GHR ACOX2 ABCA4 GRM1 BMPR1B HSD3B7 SAMD9 MYH2 THRB SLC46A1 KLHL3 MTTP ORAI1 PKLR KISS1R LIAS RMP64 GRM6 WDR1 AP4B1 HBB BSCL2 LRP2 PLOD2 SARS1 CLN6 CNTNAP1 GJB3 B3GALT6 TOGARAM1 SLC25A3 NLRP1 IFT52 NFU1 DES DNAH9 GATM ACADSB RBCK1 COL6A3 PCSK1 GFPT1 CARMIL2 CNNM4 NCAPD3 TCF12 NAGS FAN1 GJC2 ZMPSTE24 TRAPPC10 PKD1L1 LAMA2

Column: 41525_2022_344_MOESM6_ESM.xlsx-Genes_with_known_P_LP_INDEL-Gene
Caption: specific gene, there would be zero Type 4 variant. Consequently, 8887 such variants in 16**5**  Dataset S5
Genes (1654): SPRTN MC2R GTPBP2 MYORG TBCE DPAGT1 PDP1 FERMT3 MSH2 AK2 INS SLC30A9 PIGQ B4GAT1 CPLANE1 KIF14 DNAI2 SYT2 TRIP11 CEP83 SLC34A2 CARD9 RD3 MAPT FAN1 NR1H4 TULP1 NKX6-2 MMP2 TMEM70 NR0B2 COG6 SLC26A3 TOE1 TYMP LAMA3 CEP290 TACR3 TRMU ERCC2 JAM2 MTO1 FSHB CD40 ARV1 TUBB8 COL11A2 TSHB INPP5E SLC25A4 ARHGEF18 MERTK ACP5 PIGO CACNA2D2 PKLR SLC34A1 COQ8B NSUN3 FBP1 DNAAF2 KIF1C COLQ RAB28 GUCY2D F13A1 LIPN GNB3 SLCO2A1 ASNS FREM2 SLC12A1 CFAP43 GBA1 NGLY1 TENT5A NCF2 GLDC CDK10 COX15 PLD1 XDH NT5C3A MITF UBE2T LRP2 AMBN AQP2 NDUFAF6 XPA OTOA STAT1 LIG4 RAX PMM2 SDCCAG8 PYGM RBBP8 ESRRB ALOXE3 HPS4 WDR35 KRT14 SAR1B UBA5 SLC30A10 C2orf69 DNAAF4 PLCE1 NDUFAF2 TMEM216 SBDS NAGLU ALG3 CYP24A1 GLB1 ADAR KIAA0753 EOGT KDSR CLDN16 IBA57 NHLRC1 AP4S1 CRB2 SLC46A1 AHI1 SERPING1 TRPM6 ADA ANK3 CLCN7 NPC2 GRN CD70 PCDH15 CDC45 DHCR7 SPG11 IFT81 CIB2 NLRP7 CANT1 PRG4 MSTO1 TBC1D24 LMBRD1 CYP7B1 TBC1D20 IFT52 EXOSC3 RELT ALG1 TREM2 ANKS6 DHDDS GPR179 SZT2 UQCRC2 PLA2G6 USH1G NDUFV2 GDF1 COL6A1 MOCS1 ROGDI CFTR MPI TNFRSF13B DNAAF3 RIPK1 JAM3 PYGL DNM1L GHRHR HPS1 CEP135 LRTOMT PNPLA6 FOXE3 SPTBN2 DCC CA12 GSC HACE1 WNT1 LONP1 WARS2 APTX ALG14 ALMS1 ECHS1 LAMB1 CYP27B1 CNGB3 CCDC8 TRAPPC9 F10 PLG PROS1 TMPRSS15 KARS1 LAMA1 SCYL1 SETX LAMC3 STAT2 TRAPPC11 EFEMP2 NHLRC2 HEPACAM CIITA FAH RELN ATP7B OTOG HSPG2 CRYAB COX6A1 MMADHC PRUNE1 ODAPH SPINK5 DIAPH1 ORC1 TANGO2 PISD RNASEH2B HBB APOA1 WNK1 CEP104 TRHR MEGF10 WDR72 KCNJ10 FXN MOCS2 MYH3 SCARF2 HFM1 SKIC2 TMX2 BPNT2 ITCH MED23 GFM2 ADSL ABCC6 PRKN SLC16A1 POLR1C TH ALG12 CNGB1 NALCN ILDR1 TET3 CLN3 MCCC1 PEX16 GAA RPGRIP1 ADAT3 PTS AP3B1 SKIC3 COL27A1 UFM1 SCNN1A EIF2AK4 COA7 TONSL NRL TMEM237 LRPAP1 ANK1 LPL FLI1 SLC34A3 RAD51C RYR1 HR LTBP3 GUSB USH2A LYST NUP188 APOE HTRA2 FAT4 SLC1A1 ALX3 YY1AP1 MYD88 GNPTG AARS2 POLH FERMT1 TRMT1 PTPRC AGL CSTB NOP10 UBE3B GFM1 OPLAH WDR4 RNASET2 SI NDUFA6 AIMP2 IGFALS TMTC3 ATAD3A HES7 DCT FLNB WDR62 BFSP1 KIAA0586 ROR2 MC4R HSD3B7 ANO5 LAMA2 KYNU UQCRB CRLF1 SERPINF2 PDHB TPO HEXB MME MYO1E GJA1 FYCO1 POMP APRT LINS1 FECH PUS3 TSEN2 MYH7 DHODH RAB3GAP2 KPTN ITPR1 NPHP4 ATP2A1 MARS1 ANGPTL3 MAGI2 AP3B2 IMPG2 ALG2 GP1BA CNGA3 RECQL4 SLC45A2 SLC12A5 IFT140 IGHMBP2 LAMC2 ALPL KCNV2 MCPH1 TRPM1 LMBR1 RAB27A ACAD9 SLC52A3 LARP7 CFAP298 RDX FGF3 CHRND CP SVBP TTPA BBS1 TXNL4A FKBP14 NPPA PEX1 ALKBH8 LRIG2 PHYH CCDC32 IL2RA PPCS LPIN1 ZFYVE26 MIPEP MPDZ HADHB SDHB ARFGEF2 MVK CRIPT ATOH7 TTLL5 BLOC1S3 PSAT1 VPS13C EMC1 ABCD4 IMPA1 DNAH5 DSC2 TMC1 STRA6 CBLIF STX11 FGFR3 HPD ORC6 AMH GNPTAB CYP11B1 SEC23B MPV17 XRCC2 MARS2 LZTFL1 SCN5A MPZ MEFV BLTP1 NXN GDF5 C1QBP TMEM107 ARL13B SLC6A9 ODAD3 PKD1L1 GPD1 IL1RN DYNC2I1 DYNC2I2 ERCC4 PINK1 PGM1 LRIT3 FMN2 PLA2G4A CYP2U1 ALOX12B GLRA1 PTRH2 NEK8 EPB41 ATP6V0A2 GMPPB F13B CTSC CTC1 MTR CTNS PYCR1 CYB5R3 CD3D TSPEAR PRRX1 CUL7 CWF19L1 FKTN OSTM1 TNFRSF11A CYP27A1 ZFP57 COL6A3 BBS2 REN ESPN STIM1 WDR81 HYCC1 ADAMTS2 IFNGR1 COL11A1 CSTA VHL ITGB4 IPO8 ALDH18A1 MFRP OAT BBS9 QARS1 SIX6 COL6A2 CYP1B1 ACADM NDRG1 SCN4A GPIHBP1 ABCA4 EIF2B5 MTX2 SEC24D RBM8A INPPL1 OBSL1 FLVCR1 DDHD2 PTPN23 KDM5B DCDC2 ETFA CACNA2D4 DOCK6 IL21R ALDH7A1 ACAT1 GRIP1 AGXT SLC13A5 ALB G6PC1 C14orf39 AGRN EDN3 LDLRAP1 GPNMB POMT2 PTPRQ GIPC3 ZMPSTE24 CLDN14 SLC25A20 SLC22A5 ALDOB RIN2 CLPB PXDN ASPH KLHL41 TGFB1 AARS1 B9D1 GCNT2 DMP1 MED27 MCOLN1 OPA3 SERPINB7 SUFU PANK2 TRNT1 MTHFR BBS10 ZNF335 ACAN MMUT SCUBE3 FIBP TAP1 ACTA1 MICU1 GCH1 IFNAR2 PEX7 PEX5 GYS2 HGSNAT P2RY12 COQ8A EVC2 ZNF142 SLC29A3 PROC DUOX2 CA5A SCARB2 COG1 JUP GDAP1 SGCA RBCK1 RPE65 ENAM WEE2 FANCF CREB3L1 VPS13A TYROBP TRIM2 UROD NR2E3 ATP8B1 POLE GPR68 MSH6 CABP4 COL17A1 B3GALNT2 PARK7 PLPBP AFG2B VAMP1 ARPC1B ERCC3 ALDH3A2 AP4E1 CDHR1 INSR SLC17A5 HAX1 SLC25A13 TAT MAG FANCC RXYLT1 LMOD3 VLDLR MALT1 HADH DCLRE1C PIGC LARGE1 HID1 HOGA1 SEPSECS CCN6 CDAN1 MED17 AGBL5 TKT CERKL TMIE DNMT3B TYRP1 CLN5 BTD GCDH CARS2 CORO1A LEPR GM2A KIZ TMC6 VPS33B DAG1 SCO2 IARS1 TEX15 MATN3 CCDC88C STUB1 ABCA1 F7 CFI BCKDHB EARS2 ENPP1 MYF5 PLK4 GYS1 ASPM AASS COL18A1 LRP5 ARMC2 MMAA NCF1 KHDC3L RAG2 CTSA KCNJ11 DRC2 MASP1 PCYT1A CFAP53 DZIP1L ASPA ADSS1 DONSON CCDC40 SLC3A1 SURF1 EPM2A ADGRV1 CYP2R1 CFAP300 CDT1 PMS2 CEP250 CEP152 DDX11 ZP1 POMC ABCG8 LOXHD1 DDHD1 PNKP CNTNAP1 BCHE NDUFAF3 SYNE4 TNXB DNMBP CACNA1D CAD RASGRP1 AMPD2 SLC22A12 DNAH9 PIGN KRT1 RSPH3 HFE PIGW TK2 NEU1 IL12B VPS53 RNF168 RTTN MAP3K20 L2HGDH CFAP69 FANCL PLEC POLG D2HGDH SLC2A10 SLC19A3 C19orf12 PDE6C WDPCP GLDN LHX3 GBA2 TNFRSF11B RLBP1 COQ6 ERCC5 PDE6B MPL POMGNT1 COLEC10 CC2D1A C8B DNAH17 NAGA SCNN1G SLC33A1 DOK7 NPHP1 GALC COASY PAX1 NEK1 JAGN1 PEX26 COA8 LACC1 DYSF ASL COG5 MUTYH POLR3A SMARCD2 TCF3 B3GALT6 MNS1 TOP3A STAG3 GBE1 FARS2 FERRY3 CAPN1 ADAMTSL4 GORAB SH3TC2 DNAAF1 GFPT1 ERCC1 CHST14 RTEL1 TSHR MAN1B1 MCCC2 PLCB4 SLC4A11 GNPAT SAMHD1 SPG21 NBN SACS LCT PC SLC19A2 LZTR1 IFT74 AP4M1 IFNGR2 DYNC2LI1 SLC25A15 BBS4 ALG11 GNB5 MFSD8 DRAM2 C2CD3 SCAPER ATM LRBA TMC8 NDUFA10 DPM1 FANCD2 MKS1 TMPRSS6 YIPF5 GLRX5 TECPR2 BRF1 DNASE1L3 NDUFS3 ALPK3 KNL1 XPC COL1A2 DNAAF19 HLCS YIF1B DOCK2 FSIP2 SLC25A22 CEP78 USH1C SVIL COG4 ADGRG1 IFT27 FKBP10 IL17RA MED25 SELENON STAR BUB1B KCNE1 APOB CLCN2 ACADSB HPS5 TGDS CEP120 SHMT2 AAAS LPAR6 CSF1R PNPLA1 TMEM260 NSMCE2 SDHD ACE MTRR RCBTB1 BBS7 KRT85 AGA CHRNA1 PLOD1 TRIM32 FANCM SLC2A2 ERCC6L2 SLC2A1 IQCE PKHD1 KCNJ1 PMFBP1 FOXL2 LAMB3 MLC1 PEX3 SRD5A2 ERLIN2 EYS SPART PDSS1 PAX3 ETFDH COQ4 SERPINF1 LGI4 ATP13A2 SLC12A3 SPEG G6PC3 TBX6 GLE1 EXT2 IFT80 CBS PRX KRT5 NUP107 SLC12A6 SPTA1 TMCO1 EPG5 MYO3A SCO1 GRHPR CD3G BBS12 UCHL1 CHAT FANCE BCS1L LDLR TSPYL1 PCCB RAPSN ORC4 GNE TTC19 NT5C2 FANCA GJB3 PAPSS2 ITGA7 TRPV6 ELP2 CDH11 CD55 TBX19 RAB18 SLC26A4 BRCA1 DHH ABHD12 ADPRS CDC14A NPHS2 TRAPPC4 SLC12A2 CAPN15 BCKDHA TMEM126B DDB2 APC2 LCA5 CDH23 NSUN2 STX3 MYLK GPSM2 WFS1 RSPH1 HPDL TNNT1 TBC1D7 DST NRXN1 CSF3R CTU2 MTRFR PHGDH NANS SLC25A38 UNC13D CHRNG SLC25A3 TTC8 VARS1 DNAAF5 PIGS RARS1 TBCK HERC2 KIF1A AEBP1 XYLT1 ROBO3 ALG6 ABCA2 PSMC3IP VRK1 FOXN1 SEMA4A ZNF408 PCCA GHR AIPL1 IFT122 CPT1A RP1 KCNQ1 BCAS3 OPTN ATP6V1B1 HESX1 FTL IL2RB PPT1 FGF5 FRAS1 KLHL7 SERPINE1 ABCC2 SMN1 FAM20A NUBPL PIK3CD FANCG TWNK THOC6 ARMC9 GRM6 DNAH11 KITLG POPDC1 LYRM7 CHRNE PHKG2 ADA2 DSP IHH TFR2 VIPAS39 C5 HYDIN HYAL1 RAD50 PDHX ARL6 REEP1 PIEZO1 MYH11 SCNN1B PRSS12 NAXE CLRN1 TALDO1 SLC4A1 OTOF MAK CENPF CHRNA3 TMEM94 TJP2 VWA1 SLC1A4 MAN2B1 YARS2 CTSK OTOGL GPC6 GZF1 OCA2 FBXL4 KRT10 SIL1 VPS51 CHRM3 SLC9A3 FRRS1L RARB MARVELD2 HIBCH GPAA1 NBAS HARS2 SUMF1 EPCAM BTG4 FOXRED1 SLC52A2 IFT172 RNF216 HGD YARS1 SLC11A2 GALNT3 DPYD F12 VPS13D GPHN PRMT7 ABCG5 IQCB1 MFF PGM3 ITGA2B TSEN54 NDUFV1 SUOX LBR LHB PGAP3 CTSF TCTN2 POMT1 DEAF1 BEST1 EXOC7 NBEAL2 PADI6 CRB1 GSS PRDM12 IRAK4 CAVIN1 DNAI1 IL7R DLL3 UNC80 PYROXD1 GUCY1A1 EIF2B2 ATR MGAT2 CLCNKB EIF2B1 MTMR2 MRAP SCN9A TGM1 CCNO CCDC39 TCF12 METTL23 EVC FDFT1 FARSB PYCR2 CYP11B2 SMO NDUFS4 BMPR1B THRB PEX6 TPRN SGSH MYO7A NDUFS1 FYB1 PIP5K1C MMACHC WNT10A AMN GOSR2 ALDH5A1 STIL EIF2AK3 ODAD2 POLR3B GRXCR1 MTTP DUOXA2 MBOAT7 ARG1 PIGG NEFL FOLR1 HMGCL SLC25A1 FMO3 ATP6V0A4 CD3E PSAP DNAJC12 DNAL1 MMP20 SLC26A2 DES LIFR F5 PFKM AGPAT2 TDP2 ZBTB24 TPP2 TTC7A DSTYK SPTBN4 MPLKIP FGD4 WDR19 INVS TRIP4 MANBA AGK LRAT WNT10B MSH3 USP53 PEX12 PLCB1 FGA MEGF8 SAMD9 HSD17B4 CRTAP CRPPA PLCD1 RNASEH2A ITGB2 GFER NDUFAF8 RAB33B SGCD NTHL1 CDK5RAP2 GCK MTFMT TNFSF11 TACO1 DSG2 DDX59 TNR ECEL1 TUBGCP4 CWC27 ALX4 ZNF469 TRDN SMPD4 CLDN1 GPT2 IRX5 KLC2 HMGCS2 RP1L1 PEX2 ZAP70 SYNE1 FDXR GRIN1 NAXD SBF2 GJC2 AP5Z1 GOT2 FUCA1 RDH12 RDH5 SLC37A4 KIDINS220 SLC24A1 HPS6 TRAK1 STAMBP LCAT CLCN1 RETREG1 TWIST2 PDX1 CEP164 FH MFSD2A F11 SLC35A3 POC1A MMAB UGT1A1 FBXO7 CFH CYP4V2 BRAT1 PSMB8 FBLN5 AIRE TPM3 WWOX FLG PPIB HSD17B3 CNNM4 PAH MFN2 TBCD GALK1 DENND5A CEP57 SLC6A5 ABCA3 DNAH1 CFAP410 ENTPD1 CAPN3 IL6ST NDE1 TYK2 DIS3L2 SNAP29 SLC25A46 SLC44A1 PJVK DNAJC21 AUH MPDU1 INTS1 MYH2 POU1F1 TLE6 DOCK7 PRKRA MECR ABCA12 NCF4 UPB1 COL4A4 AIMP1 DBT CHST3 SLC27A4 CASQ2 RFX6 SFRP4 TERT ARHGDIA HEXA ELOVL4 PUS1 TOR1A GAMT TTN PGAP1 METTL5 PNPT1 SRD5A3 MRPS22 SLC39A14 DLAT WDR1 HPS3 COL3A1 NTRK1 ATP1A2 RRM2B HINT1 SPG7 POMGNT2 ITGA3 PARN IVD LTBP1 TUBGCP6 ACAD8 TGM5 NKX3-2 ACOX1 GALNS ZMYND10 SFTPB TECTA ERCC6 TCTN3 TPP1 FREM1 OPA1 SERAC1 GJB2 SPR SLC6A19 TBXAS1 ADAMTS13 TAP2 WDR73 TBC1D2B HERC1 CASR PPP1R21 DYM TTC29 CCDC47 IL12RB1 ACY1 CABP2 CYP17A1 PRF1 CFAP44 LRSAM1 TRIM37 COL7A1 NUP88 DYNLT2B C2 TREX1 ELAC2 TYR IGF1R RFXANK ABHD5 POMK SLURP1 NPR2 COL4A3 WHRN NDUFC2 PLAA ITPA MLH1 AFG2A PMP22 CYBA PPP2R3C PROM1 PLXNA1 JAK3 CUBN TMEM67 FA2H ADCY5 LAT RHO PPARG DNAH8 CFAP251 DDOST ST3GAL5 MCM3AP ELP1 ZP2 KCTD7 PIEZO2 FANCI MAT1A HJV SQSTM1 ESCO2 TRIOBP USB1 EDNRB PATL2 DGUOK HSD3B2 FASTKD2 ORAI1 AGPS ENO3 VARS2 SP110 RAB3GAP1 B3GLCT ASS1 ACO2 HPGD P3H1 CDSN SPATA7 OCLN ABCC8 PROP1 SLX4 AFG3L2 MYO6 GLIS3 IL10RA DLD PNPO ACTL6B POLR1D DEGS1 DHTKD1 CEP41 C3 MYBPC3 TTC21B LRPPRC TMEM53 HELLS AP4B1 FAM149B1 TCTN1 POC1B SPAG1 STRC MYO15A SMG9 UBE4A DARS2 IDUA DOCK3 UBR7 DNAJB2 LIPH NDUFS6 BRCA2 NPC1 DSG1 CD27 VPS13B MESP2 GTPBP3 LIPA ANTXR2 SDHA IRF8 SLC38A8 CC2D2A VWF NPHS1 FKRP TEX14 MLYCD GNS TXNDC15 DOCK8 F2 SLC7A9 APOC2 DYNC2H1 CYP4F22 TG GAD1 WRN SGPL1 MKKS BBS5 SERPINA6 MYO18B CKAP2L SLC5A7 SLC5A2 CPT2 CSPP1 TBX4 NIPAL4 SGCG FIG4 ITGA8 GPX4 TCIRG1 NPHP3 RMND1 FLAD1 ATAD1 MADD GALT AMT PCNT EDAR CYP21A2 ACBD5 B9D2 RPGRIP1L SNX14 AGTPBP1 PEPD CATSPER1 ASAH1 DMXL2 GLS SGCB ABCB4 PNPLA2 CACNA1B DGKE KIFBP BLM RAG1 KY PCSK1 SLC39A4 H6PD CARMIL2 SERPINA1 SBF1 SERPINH1 KIF7 TCAP ERCC8 BOLA3 SLC7A7 MRE11 MESD STRADA HSD11B2 TCN2 CIT SMPD1 PEX10 ALS2 ZNF407 RARS2 ACADS DNAAF11 PIGT C1QA PIBF1 RFT1 LAMB2 ACADVL SMARCAL1 HPSE2 C12orf57 KLHL40 PUS7 CD36 NEMF AICDA DCAF17 PITX3 MPO P3H2 CNNM2 ARSB TBC1D23 HADHA ABCB11 CPAP PRPH2 NCAPD3 CLN6 WASHC5 POR SYNJ1 HARS1 GAN INPP5K BSCL2 ARSA GP1BB TSFM PREPL CDH3 LMNA ITGA6 ANO10 NNT EDARADD CNTNAP2 NEB GNAT1 BMPER STAC3 MYL2 LTBP2 NAGS PTPN14 HS2ST1 AFP SLC5A6 CTSD ETHE1 HSPA9 DNAJC3 CLN8 OTUD6B AK1 CPOX PLEKHG5 IYD CNPY3 SERPINC1 CPS1
